Paper: PMC10578010
Gene lists read by software from the paper's tables and supplementary files (Rummagene). Names were converted to human gene symbols, whatever the organism studied; row order is not kept.

Column: 13046_2023_2847_MOESM3_ESM.docx-2-Antibody
Caption: Mass spectrometry analysis included biotinylated FTO-IT**1**  Additional file 3: Supplementary Table S1. The sequence of PCR primers. Supplementary Table S2. The sequence of siRNA. Supplementary Table S3. The information of antibodies used. Supplementary Table S4. Mass spectrometry data of proteins and peptides pulled down by FTO-IT1. Supplementary Table S5. The 63 glycolysis-related genes. Supplementary Table S6. Three putative c-Myc binding sites of FTO-IT1 promoter using JASPAR database. Supplementary Table S7. Clinical information and relative expression of mRNA of 92 patients with HCC. Supplementary Table S8. Correlation between FTO-IT1 and clinical characteristics of 92 patients with HCC
Genes (12): YTHDF2 PFKFB4 PKM PFKP MYC ALDOA FTO ILF2 SLC2A1 ILF3 PGK1 ENO1

Column: 13046_2023_2847_MOESM3_ESM.docx-4-Genes
Genes (23): ADPGK ALDOA HK1 PGK1 PFKFB1 PGAM1 SLC16A6 SLC16A1 GAPDH SLC2A11 GPI TPI1 GCK LDHAL6A LDHA ENO1 SLC2A6 BPGM SLC2A1 SLC16A11 HKDC1 UEVLD PFKL

Column: 13046_2023_2847_MOESM3_ESM.docx-4-Unnamed_2
Genes (15): PFKFB2 SLC16A2 LDHB SLC2A7 SLC2A12 HK2 ALDOB PGK2 PGAM2 SLC16A7 SLC16A12 SLC2A2 ENO2 PFKM LDHAL6B

Column: 13046_2023_2847_MOESM3_ESM.docx-4-Unnamed_3
Genes (12): PFKFB3 SLC2A8 SLC16A3 LDHC SLC2A14 PGAM4 SLC2A3 PFKP ALDOC SLC16A8 ENO3 HK3

Column: 13046_2023_2847_MOESM3_ESM.docx-4-Unnamed_4
Genes (6): SLC2A9 SLC2A4 SLC16A4 SLC16A9 ENO4 PFKFB4
